Gene lists read by software from the paper's tables and supplementary files (Rummagene). Names were converted to human gene symbols, whatever the organism studied; row order is not kept.

Genes (1397): AATF, ABI2, ABT1, ACD, ADARB1, ADAT1, AEBP2, AEN, AGGF1, AIFM1, AIFM2, AIMP1, AKAP17A, AKAP8, AKAP8L, ALYREF, ANKRD1, ANXA1, ANXA3, APEX1, APEX2, APOBEC3B, APOBEC3G, APTX, ARID3A, ARID3B, ARID5A, ARIH2, ARNT2, ARRB1, ASCC1, ASCL2, ASH2L, ATF2, ATF3, ATF4, ATF5, ATF6, ATF6B, ATF7, ATXN1L, AUH, BANF1, BANP, BATF, BATF2, BATF3, BCL3, BCL6, BCL6B, BEX1, BHLHE41, BLZF1, BMAL2, BMPR1A, BRD7, BTG2, BUD31, C1D, CALCOCO1, CALR, CAPRIN1, CARF, CARHSP1, CASC3, CAVIN1, CBFA2T3, CBFB, CBX2, CBX4, CBX6, CBX7, CCNT1, CDK9, CDKN2A, CDT1, CEBPA, CEBPB, CEBPG, CELF1, CENPB, CENPT, CENPW, CENPX, CERS2, CERS4, CERS5, CERS6, CETN2, CGGBP1, CHRAC1, CHTF8, CIRBP, CIRSR, CMSS1, CNBP, CNOT7, CNOT8, CPEB2, CPEB4, CPSF3, CPSF4, CPSF6, CPSF7, CREB1, CREB3, CREB3L1, CREB3L2, CREB3L4, CREBL2, CREBRF, CREBZF, CREM, CRIP1, CRY1, CRYZ, CSNK2B, CSRNP2, CSTF1, CSTF2, CSTF2T, CSTF3, CTCF, CTNNBIP1, CTU1, CXXC1, CXXC5, CYTL1, DARS1, DBF4, DBF4B, DBP, DDB2, DDIT3, DDX1, DDX17, DDX18, DDX19B, DDX28, DDX39A, DDX39B, DDX41, DDX43, DDX49, DDX5, DDX50, DDX51, DDX56, DDX59, DDX6, DEAF1, DEDD, DEDD2, DEK, DFFB, DGCR8, DHFR, DHX35, DHX58, DIMT1, DKC1, DLX6, DNAJB6, DNAJC1, DNAJC17, DNAJC2, DNAJC21, DNASE1L1, DNASE1L3, DNASE2, DPF2, DPPA2, DPRX, DR1, DRAP1, DSCC1, DUS2, DUS3L, DUSP11, DVL2, E2F1, E2F2, E2F3, E2F5, E2F6, EARS2, EDC3, EDF1, EEF1AKMT1, EEF1D, EEF2K, EGLN1, EHD3, EIF1AD, EIF1AX, EIF2AK2, EIF2S1, EIF3G, EIF4A1, EIF4A2, EIF4B, EIF4E, EIF5A, EIF5A2, ELAVL1, ELF1, ELF3, ELF4, ELK1, ELK3, ELK4, EME2, ENDOD1, ENDOG, ENDOU, ENOX2, ERAL1, ERCC6L2, ERI1, ERI2, ERI3, ESR2, ESRP1, ETS1, ETV3, ETV5, ETV7, EXD2, EXO5, EXOG, EXOSC1, EXOSC2, EXOSC3, EXOSC6, EXOSC7, EXOSC8, EXOSC9, EZH2, FAAP24, FANCG, FARSB, FAU, FBL, FBXL19, FBXO21, FBXW7, FEN1, FIP1L1, FIZ1, FLYWCH1, FMR1, FOS, FOSB, FOSL2, FOXF1, FOXF2, FOXI3, FOXJ2, FOXJ3, FOXK1, FOXK2, FOXN3, FOXO1, FOXO3, FOXO4, FOXO6, FOXP1, FOXP4, FOXS1, FUBP1, FUS, FXR1, FXR2, FYTTD1, FZD1, FZD2, FZD4, FZD6, G3BP1, G3BP2, GABPA, GABPB1, GABPB2, GAR1, GAS6, GATA1, GATAD2A, GLYR1, GMEB2, GPATCH2, GPATCH3, GPBP1, GPBP1L1, GPKOW, GRHL1, GRHL2, GRHL3, GTF2A1, GTF2A2, GTF2B, GTF2E1, GTF2F1, GTF2H2, GTF2H3, GTF2H5, GTF3A, GTF3C6, GZF1, H1-0, H1-10, H1-2, H1-4, H1-6, H2AC11, H2AC12, H2AC15, H2AC17, H2AC18, H2AC19, H2AC20, H2AC21, H2AC25, H2AC6, H2AC8, H2AJ, H2AX, H2AZ1, H2AZ2, H2BC11, H2BC12, H2BC12L, H2BC17, H2BC18, H2BC21, H2BC26, H2BC5, H3-3A, H3-3B, H3C10, H3C12, H3C13, H3C14, H3C15, H3C6, H4C1, H4C11, H4C12, H4C14, H4C15, H4C16, H4C2, H4C3, H4C4, H4C5, H4C6, H4C8, H4C9, HBP1, HCK, HDAC3, HDGF, HDGFL2, HEMK1, HEMK2, HENMT1, HES1, HES2, HES4, HEY1, HEYL, HIC2, HIF3A, HINFP, HJURP, HLF, HLX, HMBOX1, HMG20A, HMG20B, HMGA1, HMGB2, HMGB3, HMGN1, HMGN2, HMGN3, HMGN4, HMOX1, HNRNPA0, HNRNPA1, HNRNPA1L2, HNRNPA2B1, HNRNPA3, HNRNPAB, HNRNPC, HNRNPF, HNRNPH1, HNRNPH3, HNRNPLL, HNRNPM, HNRNPR, HOMEZ, HOPX, HOXA11, HOXA13, HOXB2, HP1BP3, HSF1, HSF2, ID1, ID2, ID3, IFIT1, IFIT5, IFT57, IGF1, IGF2BP1, IGF2BP2, IGF2BP3, IKZF2, IKZF4, IL6, IMP3, IMPDH1, IMPDH2, ING2, IRF1, IRF2, IRF5, IRF7, ISG20, ISG20L2, ISL1, JDP2, JMJD6, JRK, JRKL, JUN, JUNB, JUND, JUP, KHDRBS1, KHSRP, KIF22, KIF2C, KIN, KLF10, KLF11, KLF13, KLF2, KLF3, KLF6, KLF7, KLF8, KLLN, KRABD2, KRABD4, KRABD5, KRR1, LARP4, LARP4B, LARP6, LARP7, LBX2, LCOR, LDB1, LEF1, LHFPL6, LHX4, LIN28B, LIN54, LMO2, LSM1, LSM10, LSM2, LSM3, LSM4, LSM5, LSM6, LSM7, LSM8, LTF, LUC7L3, LYL1, MACROH2A1, MAEL, MAF, MAF1, MAFB, MAFF, MAFG, MAFK, MAGOH, MAGOHB, MAPK1, MAPK11, MAPK14, MAPK3, MAVS, MAX, MBD1, MBD2, MBNL1, MBNL2, MBNL3, MCM5, MCM7, MCTS1, MECP2, MED26, MEF2A, MEF2C, MEF2D, MEIS1, MEIS3, MEN1, MEOX2, METTL1, METTL5, MEX3C, MEX3D, MGMT, MIER1, MIER2, MIER3, MIF4GD, MKRN1, MKRN2, MKRN3, MLLT1, MLX, MND1, MNDA, MNT, MPG, MPHOSPH6, MRE11, MRM1, MRM3, MRPL1, MRPL12, MRPL18, MRPL21, MRPL23, MRPL3, MRPL44, MRPS17, MRPS5, MRPS7, MSC, MSI2, MSL3, MSRB2, MSX1, MSX2, MTA1, MTA2, MTA3, MTERF1, MTERF2, MTERF3, MTERF4, MTF2, MTHFSD, MTIF2, MTIF3, MXD1, MXD3, MXD4, MXI1, MYBL2, MYC, MYCL, MYCN, MYPOP, MZF1, NABP1, NABP2, NACA, NAF1, NARS1, NARS2, NAT14, NCBP2, NDN, NEIL1, NEIL2, NELFE, NFAM1, NFE2, NFE2L2, NFE2L3, NFIA, NFIB, NFIX, NFKBIA, NFYA, NFYB, NFYC, NHEJ1, NHP2, NIFK, NIP7, NKAP, NKRF, NME1, NOL12, NOL9, NOLC1, NONO, NOP9, NOSTRIN, NOVA2, NPM1, NPM3, NR1D2, NR1H2, NR2C1, NR2C2, NR2F1, NR2F2, NR2F6, NR6A1, NRF1, NSRP1, NTHL1, NUCB1, NUCLEOLIN, NUDT16, NUFIP1, NUFIP2, NXF1, OAS2, OGG1, OOEP, ORC3, ORC4, OSR1, OSR2, OVOL1, PA2G4, PABPC1, PABPC1L, PABPC4, PABPC4L, PAIP1, PAPOLA, PAPOLG, PARK7, PARN, PARP12, PATZ1, PBX1, PBX2, PCBP1, PCBP4, PCGF2, PCGF6, PCNA, PDCD2, PDCD5, PEG10, PEX14, PFDN1, PHAX, PHB1, PHF21A, PHF5A, PIAS1, PIAS3, PIAS4, PIN4, PINX1, PITX2, PLAG1, PLAGL2, PLSCR1, PMS2, PNKP, PNN, POGK, POLA2, POLB, POLDIP3, POLE2, POLE3, POLE4, POLG2, POLH, POLI, POLM, POLR1C, POLR1E, POLR1H, POLR2C, POLR2E, POLR2F, POLR2G, POLR2H, POLR2I, POLR2J, POLR2J3, POLR2K, POLR2L, POLR3C, POLR3F, POLR3H, POLR3K, POP4, POT1, POU2F1, POU2F2, POU2F3, POU6F2, PPARA, PPARG, PPIE, PPIL4, PPP1R8, PPP2R5B, PQBP1, PRDM6, PRDM8, PRDX5, PRIM2, PRKCSH, PRKRA, PRKRIP1, PRPF19, PSIP1, PSMA1, PSMC3IP, PSPC1, PTBP2, PTCD3, PTEN, PTGES2, PTTG1, PUM3, PURA, PURB, PUS1, PUS3, PUS7, PUSL1, PYM1, QKI, R3HCC1, R3HDM4, RABGEF1, RAD1, RAD18, RAD23A, RAD23B, RAD51, RAD51AP1, RAD51B, RAD51C, RAD51D, RAD52, RAD54L, RALY, RAMAC, RARA, RARB, RARG, RASSF7, RAVER2, RBAK, RBBP5, RBCK1, RBM10, RBM14, RBM18, RBM23, RBM3, RBM39, RBM41, RBM43, RBM45, RBM47, RBM48, RBM4B, RBM7, RBMS3, RBMX, RBMX2, RBPJ, RBPMS, RBPMS2, RCAN1, RCOR1, RCOR3, RECQL, REL, REXO4, RFC2, RFC3, RFC4, RFC5, RFX2, RFX5, RFXAP, RGCC, RMI2, RNASE1, RNASE10, RNASE4, RNASE6, RNASE7, RNASEH1, RNASEL, RNF11, RNF113A, RNF141, RNF4, RNF6, RNMT, RNPC3, RO60, RORA, RPA3, RPF1, RPL11, RPL12, RPL13, RPL14, RPL15, RPL18, RPL18A, RPL19, RPL21, RPL22, RPL23A, RPL24, RPL26, RPL27A, RPL28, RPL29, RPL30, RPL31, RPL34, RPL35A, RPL37, RPL38, RPL39, RPL4, RPL5, RPL7, RPL7A, RPL9, RPLP0, RPLP1, RPLP2, RPP14, RPP25, RPP25L, RPS11, RPS15, RPS15A, RPS16, RPS18, RPS19, RPS20, RPS25, RPS27, RPS4X, RPS4Y1, RPS7, RPS9, RPUSD1, RPUSD2, RPUSD3, RPUSD4, RRP7A, RSL1D1, RTCA, RTF1, RUNX1, RUVBL2, RXRB, SAMHD1, SAP30L, SARNP, SCAND1, SCMH1, SCML1, SCML2, SCX, SERPINA3, SET, SETMAR, SF1, SF3A3, SF3B6, SFPQ, SGK3, SIX5, SKI, SLBP, SLIRP, SMAD4, SMARCB1, SMARCE1, SMN1, SMN2, SMNDC1, SMUG1, SNAI2, SNAPC1, SNAPC2, SNRNP27, SNRNP35, SNRPA, SNRPB2, SNRPC, SNRPD1, SNRPD3, SNRPE, SNRPF, SNRPG, SNU13, SNUPN, SOHLH2, SOX12, SOX13, SOX18, SOX7, SP110, SP140L, SP2, SP5, SP6, SPAG7, SPATA24, SPHK1, SPRTN, SREK1, SREK1IP1, SRP14, SRP19, SRP54, SRP72, SRP9, SRSF3, SRSF4, SRSF5, SRSF6, SRSF7, SRSF8, SRSF9, SRXN1, SSB, SSBP1, SSBP2, SSBP3, SSBP4, SSRP1, STAT4, STK16, STRBP, SUB1, SUMO1, SUPT4H1, SURF6, SUZ12, SWAP70, TADA2B, TADA3, TAF11, TAF12, TAF13, TAF15, TAF1B, TAF1D, TAF5L, TAF6, TAF6L, TAF7, TAL1, TARBP2, TBK1, TBL1XR1, TBP, TBPL1, TBX2, TBX3, TBX4, TBX5, TCEA1, TCEA2, TCEA3, TCEAL1, TCEANC2, TCF12, TCF15, TCF21, TCF25, TCF3, TCF4, TCF7, TCF7L1, TCFL5, TDG, TDP1, TDP2, TDRD10, TDRKH, TEF, TEFM, TEN1, TENT4A, TERF2, TERF2IP, TFAP2C, TFAP4, TFB1M, TFCP2, TFDP1, TFE3, TGFB1, THAP11, THAP5, THAP7, THOC1, THOC3, THOC5, THOC6, THOC7, THRA, THRB, THUMPD1, THUMPD3, TIA1, TIAL1, TIGD1, TIGD2, TIGD5, TIGD6, TIGD7, TIMM50, TMEM18, TMPO, TOP1MT, TOX, TOX4, TP53, TP63, TRA2A, TRA2B, TRAF4, TRAF6, TREX2, TRIM16, TRIM22, TRIM25, TRIM26, TRIM27, TRIM32, TRMT1, TRMT1L, TRMT2A, TRMU, TRNAU1AP, TRNT1, TRUB1, TRUB2, TSC22D3, TSC22D4, TSEN2, TSEN34, TSG101, TST, TWIST1, TWIST2, TWNK, TXK, TXN, U2AF1, U2AF2, UBE2I, UBP1, UNC50, UNKL, UPF1, UPF3B, USF1, USF2, VEZF1, VPS72, WBP11, WBP4, WDR33, WNT11, WNT2, WNT3A, WNT5A, WRNIP1, XCL1, XRCC1, XRCC2, XRCC3, XRCC5, XRCC6, YAP1, YARS1, YBX1, YBX3, YY1, ZBED11, ZBED5, ZBTB1, ZBTB16, ZBTB18, ZBTB2, ZBTB20, ZBTB22, ZBTB33, ZBTB34, ZBTB35, ZBTB37, ZBTB39, ZBTB43, ZBTB44, ZBTB47, ZBTB48, ZBTB5, ZBTB7B, ZC3H14, ZC3H15, ZCCHC10, ZCCHC3, ZCCHC4, ZCCHC7, ZCCHC8, ZCCHC9, ZDHHC1, ZFAND6, ZFP1, ZFP14, ZFP3, ZFP30, ZFP36, ZFP36L1, ZFP36L2, ZFP64, ZFP82, ZFP90, ZFP91, ZFPL1, ZGPAT, ZIK1, ZKSCAN3, ZKSCAN4, ZMAT3, ZMAT5, ZNF10, ZNF101, ZNF114, ZNF117, ZNF12, ZNF121, ZNF124, ZNF132, ZNF133, ZNF135, ZNF136, ZNF14, ZNF143, ZNF155, ZNF16, ZNF165, ZNF169, ZNF17, ZNF174, ZNF175, ZNF18, ZNF180, ZNF181, ZNF182, ZNF189, ZNF195, ZNF200, ZNF202, ZNF205, ZNF207, ZNF211, ZNF212, ZNF219, ZNF224, ZNF225, ZNF230, ZNF234, ZNF235, ZNF24, ZNF248, ZNF251, ZNF253, ZNF254, ZNF256, ZNF26, ZNF260, ZNF264, ZNF266, ZNF267, ZNF274, ZNF277, ZNF28, ZNF280C, ZNF282, ZNF283, ZNF286A, ZNF3, ZNF302, ZNF317, ZNF32, ZNF322, ZNF324, ZNF324B, ZNF326, ZNF329, ZNF331, ZNF333, ZNF345, ZNF346, ZNF350, ZNF354B, ZNF354C, ZNF366, ZNF367, ZNF384, ZNF385A, ZNF394, ZNF395, ZNF397, ZNF398, ZNF404, ZNF408, ZNF410, ZNF415, ZNF416, ZNF418, ZNF419, ZNF420, ZNF426, ZNF429, ZNF432, ZNF433, ZNF436, ZNF439, ZNF44, ZNF441, ZNF443, ZNF444, ZNF449, ZNF45, ZNF460, ZNF461, ZNF468, ZNF471, ZNF480, ZNF486, ZNF488, ZNF490, ZNF497, ZNF500, ZNF502, ZNF503, ZNF510, ZNF511, ZNF513, ZNF514, ZNF524, ZNF525, ZNF526, ZNF528, ZNF529, ZNF544, ZNF548, ZNF549, ZNF551, ZNF554, ZNF555, ZNF557, ZNF558, ZNF559, ZNF561, ZNF564, ZNF565, ZNF567, ZNF568, ZNF57, ZNF571, ZNF573, ZNF576, ZNF577, ZNF580, ZNF581, ZNF583, ZNF586, ZNF589, ZNF593, ZNF595, ZNF596, ZNF597, ZNF599, ZNF600, ZNF605, ZNF607, ZNF611, ZNF613, ZNF614, ZNF615, ZNF621, ZNF623, ZNF626, ZNF627, ZNF630, ZNF639, ZNF649, ZNF653, ZNF655, ZNF664, ZNF665, ZNF668, ZNF671, ZNF675, ZNF677, ZNF680, ZNF688, ZNF69, ZNF691, ZNF692, ZNF696, ZNF697, ZNF7, ZNF700, ZNF703, ZNF707, ZNF708, ZNF71, ZNF710, ZNF738, ZNF74, ZNF740, ZNF746, ZNF747, ZNF750, ZNF75A, ZNF75D, ZNF76, ZNF763, ZNF765, ZNF766, ZNF768, ZNF77, ZNF770, ZNF771, ZNF775, ZNF778, ZNF780A, ZNF782, ZNF783, ZNF784, ZNF785, ZNF787, ZNF790, ZNF792, ZNF799, ZNF800, ZNF805, ZNF813, ZNF823, ZNF83, ZNF837, ZNF84, ZNF844, ZNF846, ZNF852, ZNF853, ZNF860, ZNF875, ZNF879, ZNF880, ZNF888, ZNF90, ZNF93, ZRANB2, ZRSR2, ZSCAN12, ZSCAN16, ZSCAN18, ZSCAN22, ZSCAN25, ZSCAN30, ZSCAN32, ZSCAN5A, ZSCAN9
Column: mmc2.xlsx-sheet1-Unnamed_1
Caption: From these data we extracted INHBA-AS1-protein interactions, 658 of which were TFs (Figure 1F; **Table S1**)  Table S1. INHBA-AS1 Protein Interactions

Genes (50): ACIN1, ARID4A, CENPB, DDX10, DDX17, DDX18, DDX27, DDX3X, DHX15, DHX30, DHX36, DHX9, EIF2AK2, GPSM1, H2AC18, H2AC6, H2AX, H2AZ1, H2AZ2, IGF2BP2, ILF3, KHDRBS1, KHSRP, KMT2A, KRT17, LIG3, LRIG3, MATR3, NOLC1, NONO, PABPC1, PARP1, PRPF40A, PRPF6, PSPC1, PWP1, RBM15, RBM19, RBM39, RPA1, SRBD1, SRSF10, SRSF3, SRSF7, STAU1, XRCC5, XRN2, YBX3, ZC3H11A, ZC3HAV1
Column: mmc4.xlsx-sheet1-Unnamed_0; mmc4.xlsx-sheet3-Unnamed_0
Caption: experiments; ∗∗p < 0.01, ∗p < 0.05. See also Figure S2 and Tables S2, **S3**  Table S3. Targets of TFs Interacting with INHBA-AS1

Genes (1435): AATF, ABCD3, ABCE1, ABCF2, ABHD17B, ACACB, ACAP2, ACBD6, ACLY, ACOT7, ACP1, ACTR1A, ACTR2, ACTR3, ACTR3B, ADAM10, ADAM33, ADCY9, ADISSP, ADORA2B, ADPGK, ADRM1, AFF4, AGAP3, AGFG1, AGPS, AHCY, AHR, AHSA1, AIMP1, AK2, AKAP10, AKIRIN1, AKIRIN2, ALDH18A1, ALG13, ALG3, ALYREF, ANAPC1, ANAPC5, ANKRD16, ANP32A, ANP32B, AP1S1, AP2S1, AP5M1, AP5S1, APEX1, APEX2, API5, APLNR, APOL2, APOLD1, APTX, AQP3, ARF3, ARF4, ARFGAP1, ARFGAP3, ARFIP1, ARL2BP, ARL4D, ARMC6, ARPC5L, ASAH1, ASB13, ASCC3, ASF1B, ASH1L, ASH2L, ASNS, ASXL2, ATAD2, ATAD3A, ATAD3B, ATF1, ATG12, ATG5, ATIC, ATP2B4, ATRX, AUNIP, AURKA, AURKB, BAP1, BAZ2B, BBS7, BCL2, BCL2L1, BCL2L12, BCL6, BCLAF1, BCS1L, BIRC5, BLOC1S6, BLTP1, BLTP3B, BMS1, BOP1, BRCA2, BRCC3, BRD2, BRD7, BRIX1, BSG, BUB1, BUB1B, BUB3, BYSL, C1orf174, C3orf38, C5orf22, C5orf24, C8orf33, C9orf40, CAB39, CACTIN, CACYBP, CAD, CALCOCO2, CALU, CAND1, CANX, CAP2, CAPRIN1, CARS1, CASP3, CBFA2T2, CBFB, CBX2, CBX3, CBX5, CCDC86, CCNA2, CCNB1, CCNB2, CCNE2, CCNJ, CCNT2, CCSER2, CCT2, CCT4, CCT5, CCT6A, CCT7, CD164, CD300LG, CD4, CD40, CDC123, CDC20, CDC25A, CDC25B, CDC27, CDC45, CDC50A, CDC5L, CDC6, CDCA3, CDCA4, CDCA5, CDCA7, CDCA8, CDH1, CDH3, CDIP1, CDK1, CDK11A, CDK13, CDK2, CDK4, CDKN1A, CDKN3, CDT1, CDV3, CEBPG, CEBPZ, CELF1, CENPF, CENPL, CENPM, CENPN, CENPU, CENPW, CEP112, CEP120, CEP128, CEP20, CEP41, CEP55, CEP57, CEP78, CERS6, CFAP97, CFLAR, CHAF1A, CHCHD2, CHERP, CHMP1B, CHTOP, CIZ1, CKAP5, CKS1B, CKS2, CLINT1, CLIP1, CLNS1A, CNOT1, CNOT10, CNOT3, CNOT4, CNPY3, CNTRL, COA6, COASY, COG3, COLGALT1, COMMD3, COMMD4, COPA, COPE, COPS2, COPS8, CORO7, CPD, CPSF1, CPSF2, CPSF4, CPSF6, CREBBP, CREBRF, CREG1, CRKL, CRLF1, CRTC1, CRY2, CSE1L, CSNK1G1, CSNK2A1, CSNK2A2, CSNK2B, CTCF, CTDSPL2, CTF1, CTNNB1, CTPS1, CUL1, CUL3, CUL4B, CXCL1, CXCR4, CYLD, CYP51A1, DAB2IP, DAPK3, DARS1, DARS2, DBF4, DBR1, DCAF13, DCAF16, DCLK2, DCPS, DCTD, DCTN4, DCTN5, DCUN1D1, DDA1, DDIT3, DDX10, DDX11, DDX18, DDX39A, DDX3X, DDX42, DDX46, DDX49, DDX55, DENND4B, DENR, DEPDC1B, DESI2, DFFB, DGUOK, DHFR, DHX15, DHX35, DHX36, DHX9, DIS3, DKC1, DLGAP5, DNAAF5, DNAJA1, DNAJA3, DNAJC10, DNAJC14, DNAJC5, DNMT1, DNPH1, DOCK4, DPEP2, DPH3, DPM2, DRG2, DTL, DTYMK, DUSP12, E2F1, EAF1, ECT2, EDC3, EEA1, EFTUD2, EGFR, EGR1, EIF2S3, EIF3B, EIF3E, EIF3M, EIF4A2, EIF4A3, EIF5A2, EIF6, ELAVL1, ELL, ELP6, EMC8, EML4, ENO1, ENTPD7, ENY2, EPC1, EPRS1, ERBB2, ERCC8, ERG28, ERI1, ERLIN1, ESPL1, ESRRG, ESYT2, ETFRF1, ETNK1, ETS1, ETV3, EWSR1, EXO1, EXOC5, EXOSC2, EXOSC3, EXOSC4, EXOSC8, EXTL3, EZH1, EZH2, FAAP20, FAF1, FAM149B1, FANCD2, FANCG, FANCI, FAR1, FARSA, FARSB, FASTKD4, FBH1, FBL, FBN1, FBP1, FBXL19, FBXL5, FBXO22, FBXO28, FBXO38, FBXO5, FBXO6, FBXW11, FBXW2, FCF1, FCGRT, FEN1, FIP1L1, FKBP15, FKBP1A, FKBP2, FKBP4, FKBP8, FKBPL, FN1, FNBP1, FNTB, FOXF2, FOXK2, FOXM1, FOXO1, FOXO4, FSTL1, FTSJ1, FUBP1, FUBP3, FUS, FXYD3, FYRD1, G2E3, G3BP1, G3BP2, GABPA, GABPB1, GABPB2, GALK2, GALNT2, GAPVD1, GAR1, GART, GATA1, GDF15, GDI2, GEMIN2, GEMIN4, GEMIN7, GFM2, GGH, GIMAP6, GINS1, GINS2, GINS4, GLE1, GLI3, GLRX3, GLS, GLUD2, GMNN, GNA13, GNAI3, GNAS, GNB1, GNL3, GOLGA7, GON7, GOPC, GORASP2, GOSR2, GPATCH2, GPATCH2L, GPATCH4, GPHRA, GPN2, GPNMB, GPR137, GPR155, GRPEL2, GSN, GSPT1, GSS, GSTO1, GTF2A2, GTF2E2, GTF2F1, GTF2H1, GTF2H4, GTF2I, GTF3C2, GTF3C3, GTPBP2, GTSE1, GUCY1A1, H2AZ1, H2BC12, H2BC12L, H2BC21, H2BC5, HACD2, HACD3, HAT1, HAUS1, HAUS2, HAUS3, HAUS6, HBS1L, HDAC1, HDAC5, HDAC8, HELLS, HERC1, HFE, HJURP, HLA-DQA1, HLA-DRA, HLA-DRB1, HMBS, HMG20B, HMGA1, HMGB1, HMGB2, HMGCS1, HMMR, HMOX2, HNRNPC, HNRNPD, HNRNPF, HNRNPH1, HNRNPM, HNRNPR, HNRNPU, HOMER3, HPRT1, HPS3, HSF1, HSP90AB1, HSPA14, HSPA4, HSPA8, HSPD1, HTATSF1, HYCC1, ICE2, IDE, IFFO2, IFI30, IFNAR1, IGF2, IKBKB, IL15RA, IL6, ILF2, ILF3, ING1, ING5, INHBA, INPP5F, INSL6, INTS8, IPO5, IQGAP1, IRAG1, IRAK4, IRF2, IRF2BPL, IRF3, IRF8, IRS2, ISG20L2, ISYNA1, ITGA9, ITPRID2, JAK1, JUN, JUND, KARS1, KBTBD2, KBTBD4, KCNC3, KCNQ1, KCTD15, KCTD5, KDELR1, KDELR2, KDM1B, KDM6A, KIF20A, KIF22, KIF2A, KIF2C, KIF4A, KLF11, KLF4, KLHL26, KLHL42, KLHL7, KNTC1, KPNA2, KRT15, KXD1, L2HGDH, L3HYPDH, L3MBTL2, LACTB, LANCL2, LARP4, LARP4B, LEP, LEPROT, LIG1, LIG3, LMBR1, LMNTD2, LPCAT1, LRCH3, LRIF1, LRIG1, LRIG3, LRR1, LRRC25, LRRC28, LRRC58, LRRC59, LSM12, LSM2, LSM4, LSM5, LSM7, LYN, LYPD3, LZTS2, MAD2L1, MAD2L2, MAF, MAGI1, MAGOH, MALSU1, MANEA, MAP2K2, MAP3K7, MAP4K5, MAPK1, MAPK14, MAPK1IP1L, MAPKAP1, MAPRE1, MAPT, MATR3, MAZ, MBD2, MBOAT7, MCF2L, MCFD2, MCL1, MCM2, MCM3, MCM3AP, MCM4, MCM5, MCM6, MCM7, MCTS1, ME2, MED10, MED13L, MED20, MED27, MED30, MED6, MELK, METTL16, METTL21A, METTL26, METTL6, MFAP3, MFN2, MGAT2, MIA, MIA2, MICOS10, MIF, MIS18BP1, MKI67, MND1, MOB1A, MPC2, MPDU1, MPHOSPH6, MPHOSPH9, MPV17L2, MRE11, MRPL3, MRPL37, MRPL4, MRPL42, MRPL44, MRPS12, MRPS15, MRPS17, MRPS34, MRTFB, MRTO4, MSANTD4, MSH2, MSH6, MSI2, MSTO1, MTCH1, MTCH2, MTF2, MTFR1, MTG1, MTHFD1, MTMR1, MXI1, MYBL2, MZF1, NADK, NAE1, NASP, NAT10, NCAPD2, NCAPG2, NCAPH, NCBP1, NCBP2, NDC1, NDE1, NDUFAB1, NDUFS8, NEDD1, NEK2, NEK3, NEK4, NELFCD, NEMF, NEMP1, NET1, NF1, NF2, NFATC2, NFATC3, NFATC4, NFIA, NFIB, NFIC, NFIX, NFKB1, NFKB2, NFRKB, NFX1, NFYA, NHERF2, NIFK, NIN, NIP7, NIPA1, NIPSNAP2, NKTR, NLE1, NMD3, NMRAL1, NOB1, NOC4L, NOL11, NOLC1, NOM1, NONO, NOP56, NPAT, NPC1, NPM1, NR2F1, NR2F2, NRAS, NSD2, NSMAF, NSUN4, NT5C, NUCLEOLIN, NUDCD1, NUDCD3, NUDT15, NUDT21, NUDT5, NUFIP1, NUFIP2, NUP133, NUP155, NUP160, NUP205, NUP37, NUP50, NUP54, NUP58, NUP62, NUP88, NUP93, NUP98, NUSAP1, NVL, NXT1, NXT2, OBI1, OCRL, ODC1, ODF2, OGA, OGFOD1, OIP5, ORC2, ORC5, ORMDL2, OTUB1, OTUD6B, P4HB, PA2G4, PABIR1, PAFAH1B1, PAICS, PAM16, PANK4, PAPOLA, PARP1, PATL1, PATZ1, PAXBP1, PBK, PBXIP1, PCID2, PCMT1, PCMTD1, PCNA, PCYT1A, PDCD11, PDCD2, PDCD2L, PDE4DIP, PDIA6, PES1, PEX10, PFN1, PGD, PGGT1B, PGPEP1, PGRMC1, PHF19, PHF23, PHF5A, PHGDH, PICALM, PIGC, PIK3C2A, PIK3R2, PIP5K1A, PITHD1, PITX2, PLA2G15, PLAU, PLEKHM2, PLK1, PLK4, PLSCR4, POGZ, POLD1, POLD2, POLDIP3, POLE2, POLH, POLK, POLR1C, POLR1D, POLR1H, POLR2E, POLR2H, POLR2K, POLR3C, POLR3K, POLRMT, PPAT, PPFIA1, PPIA, PPIF, PPIH, PPIL4, PPP1CA, PPP2R1B, PPP2R5C, PPP2R5D, PPP4C, PPP4R3B, PPP6R3, PQBP1, PRC1, PRCP, PRDX4, PRELID1, PRIM2, PRIMPOL, PRKAB1, PRKCZ, PRKDC, PRMT1, PRMT5, PRNP, PRP4K, PRPF38A, PRPF38B, PRPF4, PRPF40A, PRPS1, PRRC2A, PRXL2B, PSAP, PSAT1, PSEN1, PSG1, PSMA1, PSMA3, PSMA4, PSMA5, PSMA7, PSMB1, PSMB2, PSMB3, PSMB7, PSMC3, PSMD1, PSMD10, PSMD11, PSMD12, PSMD5, PSME3, PSPC1, PSPH, PSRC1, PTBP1, PTBP3, PTGES2, PTGES3, PTOV1, PTPN11, PTPRS, PTRH2, PUM3, PUS1, PWP1, QSER1, R3HCC1L, R3HDM1, RAB11FIP4, RAB14, RAB35, RAB5A, RAB6A, RABEP1, RABGEF1, RABL3, RACK1, RAD18, RAD51AP1, RAD51C, RAD54L, RAE1, RALGAPA2, RAN, RANBP1, RANGAP1, RAP2B, RARS1, RASSF7, RB1, RBAK, RBBP4, RBBP9, RBL1, RBM14, RBM15, RBM17, RBM22, RBM25, RBM26, RBM28, RBM33, RBM34, RBM38, RBM5, RBX1, RCC1L, RCC2, RCCD1, RDH14, RECQL4, REEP5, REL, RELA, RELB, RER1, RESF1, REST, REX1BD, REXO4, RFC2, RFC3, RFC5, RFWD3, RFX7, RFXAP, RHOA, RIC1, RIF1, RIOK3, RLIG1, RNASE7, RNF2, RNF26, RNF38, RNF6, RNF7, RNGTT, RNPS1, RORA, RPAP3, RPE, RPL18A, RPL22L1, RPL3, RPL36A, RPL36AL, RPL5, RPL7A, RPL8, RPLP2, RPN2, RPP30, RPS19, RPS2, RPS6, RPS6KA3, RPS6KB1, RPS7, RPUSD2, RREB1, RRM1, RRM2, RRN3, RRP12, RSRC2, RTRAF, RUNX1, RUVBL1, RUVBL2, RXRB, RYBP, RYK, S100A8, S100A9, SAAL1, SACK1D, SAE1, SAFB, SARNP, SART3, SASS6, SCAF11, SCAMP1, SCARB1, SCD, SCYL2, SEC11A, SEC23A, SEC23B, SEC23IP, SEC61A1, SEC61B, SEC61G, SEH1L, SELENOP, SEMA4B, SENP1, SENP3, SENP6, SENP7, SEPSECS, SERPINB8, SERPINE1, SERPINF1, SET, SETD5, SF1, SF3B3, SFN, SFPQ, SFR1, SFT2D1, SFXN4, SGO2, SH3BP2, SHMT2, SIGMAR1, SINHCAF, SIVA1, SKIC3, SKP2, SLBP, SLC25A40, SLC25A42, SLC25A5, SLC25A6, SLC30A5, SLC35A2, SLC39A14, SLC39A6, SLC39A9, SLC40A1, SLC4A7, SLC52A2, SLC60A2, SLC6A2, SLC71A2, SLX4, SMARCA4, SMARCB1, SMARCC1, SMARCE1, SMC1A, SMC3, SMC4, SMCHD1, SMG7, SMG9, SMIM12, SMNDC1, SNAI1, SNF8, SNRNP40, SNRPA, SNRPA1, SNRPB, SNRPC, SNRPD1, SNRPD2, SNRPD3, SNRPE, SNRPF, SNRPG, SNW1, SNX5, SOCS4, SOCS6, SOS2, SP1, SP2, SP3, SPAG5, SPAG9, SPAST, SPC25, SPDL1, SPI1, SPIN4, SPINT1, SPOUT1, SPTLC1, SPTY2D1, SQLE, SRCAP, SREBF1, SREBF2, SREK1, SRP72, SRPK1, SRPRA, SRPRB, SRPX, SRSF10, SRSF2, SRSF3, SRSF5, SRSF7, SRSF9, SS18L2, SSB, SSBP4, SSR1, SSRP1, STAG2, STAT1, STAT2, STAT3, STAT4, STAT5A, STAT5B, STAT6, STIP1, STMN1, STOM, STOML2, STX3, STX5, STX6, STYX, SUB1, SUGP2, SUMO2, SUPT16H, SUPT6H, SURF4, SUV39H1, SUV39H2, SYK, SYNJ2, TAB2, TACC3, TAF11, TAF1B, TAF2, TAF5, TANGO6, TASOR2, TBCA, TCAIM, TCEA3, TCERG1, TCF3, TCF7L1, TCTN2, TDP1, TEX10, TEX264, TFAM, TFAP2A, TFAP2C, TFAP4, TFCP2, TFDP1, TFRC, TGFBR1, TGFBRAP1, TGS1, THADA, THBD, THRAP3, TIAL1, TIGAR, TIMM13, TIMM17A, TIMM23, TIPIN, TIPRL, TIRAP, TK1, TLK1, TLK2, TM2D1, TMED10, TMED2, TMEM143, TMEM161A, TMEM161B, TMEM167A, TMEM237, TMEM259, TMEM50A, TMEM64, TMEM68, TMEM91, TMPO, TMX1, TNFRSF14, TNFSF13B, TNRC6B, TNS1, TNXB, TOMM22, TOMM5, TOMM7, TOP2B, TOP3B, TOPORS, TOR1A, TOX4, TP53, TP53INP1, TPGS2, TPP2, TPR, TPT1, TPX2, TRA2B, TRADD, TRAF1, TRAM1, TRAP1, TRAPPC3, TRIM27, TRIM28, TRIM29, TRIM33, TRIM8, TRIP12, TRIP13, TRMT13, TRMT6, TRMT61A, TRNT1, TROAP, TRRAP, TRUB1, TSEN54, TSLIG2, TSN, TSR1, TTF2, TUBA1A, TUBB, TUBB2A, TUBB4B, TUBG1, TUBGCP3, TWF1, TWNK, TXNDC12, TXNDC17, TXNL1, TYMS, UBA2, UBA52, UBA6, UBE2A, UBE2C, UBE2D3, UBE2G2, UBE2I, UBE2L3, UBE2M, UBE2N, UBE2S, UBE2T, UBE3C, UBR7, UBXN4, UCHL5, UCK2, UEVLD, UFM1, UGGT2, UMPS, UPF1, USP1, USP10, USP32, USP34, USP37, UTP14A, UTP15, UTP18, UTP23, UTP4, UTP6, VASN, VDAC1, VIM, VKORC1L1, VOPP1, VPS13B, VPS13C, VPS13D, VPS25, VPS26C, VPS35, VPS50, VRK1, VTA1, WAPL, WBP11, WDHD1, WDR1, WDR12, WDR18, WDR4, WDR5, WDR54, WDR59, WDR7, WDR89, WDTC1, WRAP73, WRN, XPNPEP1, XPO1, XPO5, XPO7, XRCC5, XRCC6, XRN2, YARS1, YBX1, YIF1B, YIPF5, YKT6, YME1L1, YPEL2, YRDC, YTHDC2, YTHDF3, YWHAB, YWHAZ, ZBTB16, ZBTB20, ZBTB35, ZBTB4, ZBTB7B, ZC3H15, ZC3H18, ZCCHC4, ZDHHC20, ZDHHC5, ZEB2, ZFAND3, ZFP91, ZFR, ZFX, ZFYVE1, ZMYM5, ZNF12, ZNF142, ZNF146, ZNF148, ZNF169, ZNF207, ZNF219, ZNF227, ZNF251, ZNF281, ZNF317, ZNF318, ZNF326, ZNF346, ZNF350, ZNF354A, ZNF367, ZNF407, ZNF44, ZNF449, ZNF45, ZNF473, ZNF596, ZNF638, ZNF644, ZNF700, ZNF763, ZNF783, ZNF84, ZNG1E, ZNHIT2, ZNHIT6, ZNRD2, ZPR1, ZWILCH, ZWINT
Column: mmc4.xlsx-sheet1-Unnamed_1
Caption: experiments; ∗∗p < 0.01, ∗p < 0.05. See also Figure S2 and Tables S2, **S3**  Table S3. Targets of TFs Interacting with INHBA-AS1

Genes (38): ACIN1, CENPB, DDX10, DDX17, DDX18, DDX27, DDX3X, DHX15, DHX30, DHX9, EIF2AK2, H2AC18, H2AX, H2AZ1, H2AZ2, ILF3, KHDRBS1, KHSRP, KMT2A, KRT17, LIG3, LRIG3, MATR3, NOLC1, NONO, PABPC1, PARP1, PRPF40A, PSPC1, PWP1, RBM19, RPA1, SRSF10, SRSF3, SRSF7, XRCC5, XRN2, ZC3HAV1
Column: mmc4.xlsx-sheet2-Unnamed_0
Caption: experiments; ∗∗p < 0.01, ∗p < 0.05. See also Figure S2 and Tables S2, **S3**  Table S3. Targets of TFs Interacting with INHBA-AS1

Genes (262): AATF, ABCD3, ACACB, ACBD6, ACOT7, ACTR2, ACTR3, ACTR3B, ADAM33, AHR, ANAPC5, ANP32B, AP5S1, ARL2BP, ARMC6, ASAH1, BAZ2B, BCL6, BLOC1S6, BSG, BUB1B, C8orf33, CACYBP, CAP2, CBFB, CBX2, CD300LG, CDK2, CEBPG, CELF1, CEP41, CERS6, CKS1B, CKS2, COASY, COG3, CPSF4, CRKL, CSNK1G1, CSNK2A2, CXCL1, CXCR4, CYLD, DARS2, DDA1, DGUOK, DPEP2, DPH3, DRG2, EAF1, EGFR, EIF3E, ELL, ENO1, ERLIN1, ETNK1, FBXO28, FBXO6, FKBP2, FKBP8, FKBPL, FNTB, FOXK2, FSTL1, G3BP1, G3BP2, GALNT2, GAR1, GATA1, GDI2, GEMIN4, GIMAP6, GLE1, GLRX3, GMNN, GNAI3, GNB1, GORASP2, GPNMB, GPR155, GTF2A2, GTF2I, GTPBP2, H2AZ1, H2BC12, HACD2, HBS1L, HDAC1, HDAC5, HDAC8, HMGB2, HNRNPC, HNRNPF, HOMER3, HPS3, HSPA8, HYCC1, IKBKB, ILF2, ING5, INHBA, IRAG1, IRF3, IRS2, ITPRID2, KARS1, KCTD5, KIF2A, KLF11, KLF4, KLHL42, KRT15, KXD1, L3HYPDH, LANCL2, LEP, LRIG3, LRRC58, LYN, MAD2L2, MAF, MAGOH, MBD2, MCF2L, MCFD2, MCL1, MED13L, MELK, METTL6, MPDU1, MSTO1, MTG1, MXI1, NAT10, NCAPD2, NDE1, NF2, NFATC4, NFKB1, NHERF2, NIPSNAP2, NOB1, NPM1, NSMAF, NUP88, NVL, OCRL, ORMDL2, PABIR1, PAPOLA, PCMT1, PHF5A, PIK3R2, POLR1D, POLR2H, PPIF, PPIL4, PPP1CA, PRPF38A, PSMD12, PTBP3, PTGES3, PTRH2, RABGEF1, RALGAPA2, RBM22, RELB, REX1BD, RHOA, RNPS1, RPL18A, RPL22L1, RPL36A, RPL36AL, RPL5, RPL7A, RPL8, RPS6, RPS7, RUVBL2, RYK, SAFB, SARNP, SCARB1, SCD, SEC11A, SEC23A, SEC61G, SELENOP, SEMA4B, SERPINE1, SETD5, SF3B3, SFN, SFR1, SHMT2, SLC25A40, SLC35A2, SLC39A14, SLC40A1, SLC4A7, SLC60A2, SLC6A2, SMARCB1, SMARCC1, SMIM12, SMNDC1, SNRPB, SNRPC, SNRPD2, SNRPE, SNRPG, SPIN4, SPOUT1, SREBF1, SRPK1, SRSF2, SRSF3, SRSF5, SRSF9, SSBP4, SSR1, STAT2, STAT3, STAT5A, STAT6, STMN1, STOM, STOML2, STX6, SUB1, SUGP2, SUMO2, SUV39H1, TDP1, TEX264, TM2D1, TMEM259, TMEM50A, TMPO, TMX1, TOMM7, TOP3B, TPT1, TRAF1, TSEN54, TXNDC12, UBA2, UBE2L3, UBE2N, UGGT2, VDAC1, VPS25, WDR1, WDR89, ZBTB20, ZBTB4, ZFAND3, ZNF317, ZNF350, ZNF596, ZPR1
Column: mmc4.xlsx-sheet2-Unnamed_1
Caption: experiments; ∗∗p < 0.01, ∗p < 0.05. See also Figure S2 and Tables S2, **S3**  Table S3. Targets of TFs Interacting with INHBA-AS1

Genes (20): ACIN1, BUB3, CENPB, DDX3X, DHX9, H2AZ1, H2AZ2, ILF3, MATR3, NOLC1, NONO, PARP1, PRPF40A, PSPC1, PWP1, RPA1, SRSF10, SRSF3, XRCC5, XRN2
Column: mmc5.xlsx-Table_S5_INHBA-AS1_TF-Target-be-Unnamed_1
Caption: < 0.01, ∗p < 0.05. See also Figure S2 and Tables S2, S3, and **S4**  Table S4. Top 20 TFs in “INHBA-AS1-TF-Target” Network Based on the Node Betweenness Centrality

Genes (165): ACIN1, ANXA2, ARID4A, ASAP2, ATP8B3, BIRC6, BUD13, C10orf71, CALML5, CCDC8, CCDC80, CCDC86, CELSR1, CENPB, CEP131, CHAF1A, CLTCL1, CPSF7, CTTNBP2, CTTNBP2NL, DDX10, DDX17, DDX18, DDX27, DDX3X, DDX53, DHX15, DHX30, DHX36, DHX9, DISP1, DNAH10, DOK6, DSG1, DUSP3, DYNC1H1, EIF2AK2, EPB41L5, EVX2, F8, FAM120A, FAM120C, FBH1, FIP1L1, FLNC, FNDC1, FOXP2, FOXP4, FSIP2, FTSJ3, GARIN5B, GPSM1, GTF3C5, H1-3, H2AC1, H2AC11, H2AC12, H2AC14, H2AC18, H2AC20, H2AC21, H2AC25, H2AC4, H2AC6, H2AC7, H2AJ, H2AX, H2AZ1, H2AZ2, HNRNPL, HNRNPUL1, HNRNPUL2, HSPA1A, HSPA1B, IGF2BP2, IGFLR1, ILF3, KCNAB1, KCNH1, KHDRBS1, KHSRP, KIF11, KMT2A, KRT17, KRT3, LIG3, LRIG3, MAP3K3, MATR3, MTHFD1, NAPRT, NCKAP5, NID1, NLRP5, NOLC1, NONO, NOP56, NUSAP1, PABPC1, PABPC1L, PARP1, PCIF1, PDCD7, PHLDB3, PLCB4, PLEC, PNN, PRKCG, PRPF40A, PRPF6, PRSS2, PSPC1, PTPRD, PWP1, RABL6, RBM15, RBM19, RBM27, RBM39, RNASET2, ROBO1, RPA1, RPL22, RPN1, RPS27A, RRP1, RYR3, SART1, SH3BP1, SIPA1L2, SLC26A1, SNCAIP, SPATS2, SRBD1, SRPK1, SRRM2, SRSF10, SRSF3, SRSF6, SRSF7, STARD9, STAU1, STRC, SYNRG, TBC1D10B, THRAP3, TSC1, TUBA1A, TUBGCP6, UBA52, UBB, UBE3B, UNC13C, USP24, UTP3, WDR81, XRCC5, XRN2, YBX3, ZC3H11A, ZC3HAV1, ZFR, ZMYM4, ZNF365, ZNF555
Column: mmc3.xlsx-Sheet1-Unnamed_4
Caption: S2A and detected 167 proteins in the INHBA-AS1-protein complexes using mass spectrometry (Figure S2B; **Table S2**)  Table S2. Mass Spectrometry Results of INHBA-AS1 Pulldown

Paper: PMC7585871
